Source: Rummagene, which extracts columns of genes from supplementary tables. Genes are given as human symbols even where the study used another organism, and not in the table's order.

Genes (40): SENP1, SYN2, GAS6, HK1, FTO, CDKAL1, MTAP, ATAD2B, MTNR1B, SLC2A2, SLC20A2, G6PC2, SOX30, CITED2, MYO9B, FREM3, RP1, FAM234A, HFE, PHB2, SPTA1, CERS2, TCF7L2, ATXN2, ANK1, CDT1, FOXN2, ARAP1, ABO, OCA2, TMPRSS6, ADCY5, S1PR3, USP4, TMC6, GCK, ERAL1, FN3KRP, SLC30A8, ATP11A
Column: db171362.nxml--Closest_gene
Caption: HbA1c, 15 of which were associated in the same direction in blacks and whites (**Table 4**)  Significance of associations between HbA1c known genetic determinants and fructosamine and percent glycated albumin in ARICP value glycated albuminFN3KRPATXN2HK1MTNR1BITFG3SLC30A8ARAP1ADCY5SOX30C6orf183FOXN2RP1FREM3G6PC2FTOATAD2BMYO9BTCF7L2HFEPHB2MTAPSENP1CERS2SPTA1ATP11AGCKANK1TMPRSS6ABOCITED2SLC20A2C9orf47SYN2TMC6CDKAL1SLC2A2CDT1GAS6USP4ERAL1

Paper: PMC6054442
